Paper: PMC10116780
Source: Rummagene, which extracts columns of genes from supplementary tables. Genes are given as human symbols even where the study used another organism, and not in the table's order.

Column: 12014_2023_9405_MOESM1_ESM.docx-0-Name
Caption: progression group and 98% in the stable progression group, and with a p-value of 2.333E−**1**  Additional file 1. Fig. S1: Box plot comparison between rapid and stable patients and their mean age. Fig. S2: ROC Curves for the model built to test performance of our potential biomarkers in patient primary disease cause subgroups (Diabetes and Glomerulonephritis). Fig. S3: Box plot comparison between rapid and stable patients and the levels of Complement 6 protein. Fig. S4: Volcano Plot showing differentially expressed proteins. Table S1: Differential expression analysis results. Table S2: Primary disease causes code and number of patients. Table S3: p-values of T-test to determine if there is a significant difference between the means of our two progression type groups. Table S4: Functional Annotation Chart for enrichment analysis with the Database for Annotation, Visualisation and Integrated Discovery (DAVID)
Genes (19): SPARCL1 MCAM CFD RARRES2 C6 CCDC25 PRKCSH AFM GOLGB1 AP3B1 PRDX2 PSMB5 CCT4 TTR CPS1 BKGD SERPINA4 STXBP1 BGN

Column: 12014_2023_9405_MOESM1_ESM.docx-2-Name
Genes (27): C4BPB SERBP1 CCDC25 PSMB1 PDIA4 CLIC1 RTCB RAB14 C5 RARRES2 VCAM1 AFM C1S C1QC LAMB1 TTR ARHGDIB PSMB5 BGN MDH1 C1QA VIM PRDX6 C6 HNRNPH1 CCT4 HMGCS1

Column: 12014_2023_Article_9405.nxml--Name
Caption: An initial differential expression analysis identified a total of **2**  List of protein biomarkers identified using Boruta Feature Selection with their log2 fold change, median permutation importance; p-values and cumulative AUC shownCCT4AFMCCDC25TTRHMGCS1C6SERBP1IGHMRARRES2FKBP4PSMB5PDIA4VIMBGNC1QAC4BPBCCT6AARHGDIBMYLKSTXBP1PSMB1MED30SERPINA4TNXBHNRNPH1
Genes (24): MED30 C6 STXBP1 ARHGDIB HMGCS1 SERBP1 PSMB5 PDIA4 HNRNPH1 RARRES2 FKBP4 PSMB1 SERPINA4 C4BPB CCT6A CCT4 MYLK VIM AFM TNXB BGN C1QA CCDC25 TTR
